Source: Rummagene, which extracts columns of genes from supplementary tables. Genes are given as human symbols even where the study used another organism, and not in the table's order.

Genes (10): YTHDF1, WTAP, VIRMA, YTHDC1, HNRNPC, METTL3, YTHDF3, IGF2BP2, METTL14, ALKBH5
Column: fonc-11-784127.nxml--Enzyme
Caption: or tumor suppressor genes through a variety of pathways, thus influencing tumor progression ( **Table 2**)  Interaction between m6A and ncRNAs in gastrointestinal tract cancersMETTL3METTL14ALKBH5YTHDC1YTHDF3IGF2BP2KIAA1429WTAPYTHDF1HNRNPC

Paper: PMC8776638
